Gene lists read by software from the paper's tables and supplementary files (Rummagene). Names were converted to human gene symbols, whatever the organism studied; row order is not kept.

Genes (107): PPARG, ESR1, ARAF, RARG, HDAC4, JAK1, ADRA2C, BRAF, SLC6A2, HDAC6, PARP1, DCK, SRC, SYK, ADRB1, SCN5A, PTGER2, HMGCR, KIT, SCN3A, ATP1A1, ADRA2B, HTR4, PDE10A, RAF1, PDE3B, CBR1, RXRA, ABL1, SLC6A1, AGTR1, CYP2C19, PARP2, CACNA1C, HTR2A, HTR2C, SIRT5, OPRM1, GABRG2, CYP19A1, PTGER3, PDE2A, HDAC3, RET, ADRA1A, SIRT1, PTGER4, LCK, RXRG, ADORA2B, GABRA1, ERBB2, SCN2A, RARB, CRBN, PDE5A, MTOR, PDE1A, FKBP1A, DRD3, PRKAB1, VKORC1, CHRM3, NR3C2, HCK, DRD2, HTR1A, SLC22A2, CASP1, SLC6A3, SLC22A1, SCN1A, SLC6A4, KCNH2, ADORA1, HTR3A, ADRA2A, JAK2, KCNJ12, FYN, SIRT2, CACNA1D, ADORA2A, RARA, PTGS2, RXRB, FLT3, CACNA1S, HDAC2, CYP2D6, ADRB2, HDAC1, TOP2A, PGR, HRH1, SIRT3, FFAR1, EPHA2, ESR2, ERBB4, OXER1, GABRA2, EGFR, NR3C1, PDE3A, PARP3, DRD1
Column: mmc7.xlsx-after_GSEA_analysis-Target_s
Caption: Multimedia component 7

Genes (944): AGTRAP, RPS12, TLE1, EGR2, OS9, HSD17B11, SOCS1, RNF11, TRAT1, STAT5B, IGFBP5, IRAK2, FCGR2B, CDC16, NCOR2, ASAH1, TRAF2, CX3CL1, CDK2, MAP3K1, ERBB4, EEF2K, NCOR1, ZC3H12A, MCL1, DOCK8, CSF2RA, PIK3CA, C1QB, SOX30, ALAS2, GRIA2, PIK3C2A, EPHA7, NFKB1, H4C6, LILRB1, APOB, ARF6, RBBP4, TRAF6, CTNNA3, USP45, SEC22A, ECM1, POT1, DHX58, ESR1, SPN, KRT5, CXCL8, TRIM55, DBH, IKBKB, LILRB3, PYGO2, C1QC, SMAD2, CD84, LMTK2, TRIM63, ERLIN1, KRT40, ZBTB16, MED29, AP2S1, CREBBP, STAP2, CFLAR, TRIM23, SERPING1, LMNA, ECT2, ITSN1, GTPBP4, CMTM5, PLK1, RPS16, ARRDC4, CDKN1B, PSTPIP1, PRDM1, LRRK2, RPSA, JUN, GSTM4, GSTM3, IL7R, CD37, GPX2, YWHAB, GNA13, RBBP6, SELP, ZBTB1, CAMK2B, SLC2A4, H4C1, XRCC6, INPPL1, HNF4A, RPL23, DYNC2LI1, REL, FUS, GCDH, GRAP2, IFIT3, B3GAT1, NCOA6, VHL, HLA-B, PRNP, CBL, ETS2, GTF2B, SOS1, PHYKPL, NCF4, TRIM9, PNP, RIPK2, PSMA7, CFB, VIM, DUSP4, HLA-E, APOA1, HLA-DPB1, USP6NL, NTAQ1, MCM7, KRAS, RAP1B, KAT2B, MERTK, RPS13, FUCA1, MAML1, PER1, KPNA2, HIPK1, TNC, CALM2, RAP1GAP, HLA-DQA2, CD209, SPRR1B, CDC73, YBX1, PPARD, HSPA1B, GNA15, TMPO, IL6ST, DYNLL1, BAG3, ARID1B, RAD21, EGFR, CSTB, IL32, BCL2L11, NR1H2, PRKAB1, FARSA, C5AR1, SLX4, ZDHHC17, MAD2L2, IRF8, ELOVL2, UBE2Q2, ALDOA, PLG, ALDH18A1, RXRA, UNC119, ANGPT2, GAB1, SQSTM1, HDAC1, PRKN, KRTAP5-9, USP2, PI4K2A, PRDX2, DAAM1, DOK2, WFIKKN1, FSD2, CDC42BPB, ARPC4, SGTA, IDO1, CUL3, SH3KBP1, PTPN1, VCAN, DTX3L, NFKBIA, BTRC, VEGFC, WFIKKN2, PLA2G2A, ELAVL1, VCL, BECN1, MAPK7, HCLS1, POLR2A, LOC102724197, EHD1, RBP4, TJP1, PDE4DIP, ATF7IP, HRH3, CD80, RPL11, VCAM1, PPP1CA, NPM1, TRIM33, H4C14, ADRB2, VCP, CD2, HBB, CUL4A, F2, ITK, NDN, RUSC2, HSP90AA1, H4C16, CD14, PYGM, UBQLN1, YAP1, RORB, UBE2S, RRAS, KIF1B, CARD8, PABPC1, NUCLEOLIN, NLRP1, KDR, CASP8, PRKCB, FZR1, ENO1, CSNK2B, CYB5A, CSF1, ATF2, ICOS, ADORA1, HEYL, EVI5L, EDN1, WIF1, PPM1B, LTF, AGTR1, UBE2D1, TTR, PSMB1, CD247, NCF1, EPHA3, NR4A1, CXCR4, TF, PIP, HSPA8, SRGN, EIF3I, OAT, HSPA1A, DBN1, IER3, LCK, SLC16A4, AXL, RRM2, S100A8, CANX, SEC61A1, CDK19, DBI, NHERF2, NAMPT, RPL22, RALGDS, TERF1, GPX1, EPHA2, ITGAV, HLA-C, NIPSNAP2, TXN, BCAT1, NCF2, SELE, KHDRBS1, ASB8, GSN, ASB14, SART3, SELL, EWSR1, ALOX5AP, NOTCH4, ACTR2, CSTA, MALL, FZD7, MME, MEX3C, RNF144B, FBXW4, MOB1A, PPARGC1A, CFD, APP, ATF6, NOTCH1, IFIT5, IGF2BP1, ADRA1B, PROS1, GNMT, PIK3CB, IGF1, INTS4, UFD1, MAP1B, PIK3R1, C11orf58, LAT, FASLG, UPF2, XRCC5, SERPINB3, ANGPTL8, LYZ, RPS4X, MLPH, GLRX, SIRT1, SLC3A2, GAPDH, CASP2, ANAPC5, HSPA5, NLRC4, CEP57L1, MAP1LC3B, SH3GL2, WNT11, NF2, CDC42, PTPRJ, AKAP13, FLNA, CD81, ICAM1, ASB18, MYD88, PTPN11, ARRDC3, GAA, YWHAE, PACSIN3, EGR1, PPARG, RUVBL2, ATF4, PLEKHG5, VDR, HDAC2, PAAF1, JAK2, CALM1, KAT5, GRIA1, GADD45A, STAT1, GRIN2A, SLC35F6, CXCL1, DHCR7, MIB1, YWHAG, SOCS3, IGF1R, FCGR3B, HIPK3, VKORC1, NSD2, ATF5, RACK1, P4HB, MMP2, MRPL58, PRKCE, CD28, FMNL1, SERPINE1, MAGEA11, ITGAM, ZMYM2, SERPINB8, BUB3, MSN, TIMP3, PDGFB, IL2RG, CALM3, PTPN3, PTP4A3, COPS6, JUP, BRD4, SIAH2, H4C9, MAFF, RIMKLB, MASP1, IL20RA, H4C4, SHMT2, IL1R1, GPC3, CD163, BCAT2, RPP14, ALB, PIK3CG, NCDN, SHBG, RAB3A, USP50, NCK1, PCDH10, CTNNB1, PRAM1, PRMT6, COMMD8, MAST1, DOCK2, OLR1, FOXP1, MEOX1, PDHB, JAK1, PDGFA, FAF2, ARHGAP24, SMAD3, VEGFA, HGS, CTSL, ECE2, TUBA1B, CXCL2, CSF3R, HBA1, RGS20, EXOSC4, MTUS2, MDM2, SNW1, PRDX4, POLR2C, PDGFRB, GADD45B, CFH, CCL2, NOS3, SFPQ, PKP2, CD74, HLA-DMB, PSMB5, BCL2, IL6, NCOA3, PRPF8, SLC4A1, PGRMC1, C1QA, RPS6KA1, PFN2, DCN, TLE2, MYB, STAT3, MAPK3, PEX14, MDFI, UBC, ANXA7, MYO5A, YWHAZ, NLRP3, CSNK2A2, ANAPC16, RELA, IQGAP1, NTF3, IQGAP2, DRD1, FLT4, ATP4A, CST5, SLC1A2, ATG4B, TNFSF10, PIN1, CDC27, CDC5L, LGALS9, RPS23, PSMA3, MELTF, PTPN6, XRN2, PIAS1, H4C15, CRKL, SP1, IBTK, WDCP, ARPC2, BIRC2, CEBPA, DUSP16, PLTP, ADAMTSL4, MAFB, USP13, HSP90AB1, NCKAP1, CRIPTO, HDAC3, UTRN, LRRC23, PAXIP1, ANAPC10, HADHA, DOK1, PDE4B, STAMBPL1, UBE2E1, TARDBP, CDK11B, TNFRSF1A, CPT1A, PRKAA2, BIRC6, CREM, HNRNPK, FCGR3A, IRS1, FCGR2A, IL15, COPS5, BRAP, TUBG1, GRB14, ATG12, CD36, LRPPRC, XRN1, SACS, MAPK8IP1, PIK3R5, HLA-DRB5, CTTN, PPP3CC, GCK, ACP5, CISH, PFKFB3, ORM1, H4C2, BIRC3, JAK3, MAPK1, VEGFD, VAV1, TRIP6, NXF1, TRIM21, CRP, SEBOX, PRMT7, MAP3K7, ARRB1, RET, FCGR1A, AMOT, AGPAT5, FSTL1, F13A1, SLMAP, A2M, TLR7, ERBB2, PSEN2, NEDD4, DOCK6, AR, MVD, DLST, SNCA, H4C8, FZD6, TKT, PTGS1, SIRPB1, GJB2, DOCK7, EFNA5, SDC2, AASS, ARHGAP36, PPP1R3B, PPP1R12A, LGALS1, ANXA1, PML, ARPC3, MYC, ETS1, S100A9, RAC1, KCNMA1, MED28, HDAC4, NOS2, PLAUR, SDCBP2, UBE2I, MOV10, DESI1, UBQLN4, IRAK3, ARPC1B, GSTK1, C5, CSNK1G2, WNT4, GRB2, BCAR1, HLA-DQA1, HMGA1, H4C11, PAG1, CYP26B1, PVR, H2AX, TANK, DTX1, MMP9, TRPV4, ACTB, ITGB2, TNIP1, NFATC1, RPL15, TUBB4B, CACNA1A, PDK4, CD22, IL10, GJA1, RAC2, CD68, UBE2A, UCHL5, IL1A, GNB3, KRT31, TYROBP, RPL30, H4C5, PFKFB2, GART, ITGAL, HCK, LIFR, MET, ACTN2, PAN2, PLAU, EBI3, NFKBIE, ARRB2, MED8, NONO, SOX2, HAVCR2, RHOA, GK, ABCC3, IL1B, IQCB1, TGIF1, SPRY2, SASH1, PRKAG2, H4C12, ABL2, TNF, DICER1, RIPK4, NRF1, HLA-DRB1, TGFB1I1, MAPK6, AMPD3, IL1RN, FGF7, KCNJ2, LRP1, NTNG2, PIK3AP1, PIK3CD, CASP7, HMOX1, PTGIS, RPS6, CHUK, LILRB2, HEXIM1, TNFRSF1B, UBA3, PLCB2, HADH, FYN, HLA-DRA, ARHGAP9, TUBB, FLII, CCDC8, RGS2, TERF2IP, EEF1D, ARFGAP3, PTGDS, H4C3, TEK, STRAP, MED6, MAP1LC3A, PLEK, CREB1, NDEL1, SKIL, EPS8L1, H4C13, SHC1, IL16, LGALS3BP, MAF, MAPK10, SH2B3, ITGA4, UPF1, NPC2, EEF1A1, BTK, KDM1A, PTPRC, SCTR, MSR1, CKS1B, HSP90B1, CDK11A, CHRNA7, RANBP9, EIF4B, SYK, FABP3, ITGA2, CDKN1A, LAMC1, SRC, TCF4, CTNND1, PCSK5, MGMT, WNT2, FURIN, NR3C1, TLR2, CYTH1, ID4, NGF, SQLE, TWIST1, RB1, PPCDC, C1S, PRKCD, RGS12, FN1, CREBZF, NUP50, KLK13, GCKR, NDRG1, RNF2, CDC37, GOPC, INSIG1, YWHAQ, RPA2, TGFBR2, USP15, NUDT21, DAPP1, SDCBP, CTSB, CRK, PSMC2, HAX1, PPP1R16A, PTAFR, YES1, MTA1, EPHX1, PLCG1, SULF1, CD33, MYOC, SETDB1, PELI1, RUNDC3B, TUBA1A, NPPB, AGPAT1, PSPH, BCLAF1, ARHGEF12, SFRP4, GAS7, NDUFA7, TP53, LYN, BCL10, PTEN, CCNF, RBPJ, CAMK2D, GP6, SPHK1, FBXL12, GRK2, CACYBP, RPS19, RPL4, BATF3, FGR, HLA-DMA, CDK7, SPP1, CTH, CYBA, PAK5, CEBPB, APOE, HMGCR, CASP9, ACTN4, CCL19, CDK1, CCL13, ISG15, PPP1R14A, PPP1CC, UBE2D3, GNAI2, EP300, BAG6, NUP62, FGFR3, TNK2, PRMT5, SLC16A3, BNIP3L, CSF2RB, WDR1, TRAF3, GLP1R, ITCH, PPP2CB, DLK1, FIS1, AQP1, AZGP1, TRIM54, GP2, FASN, MYO7A, DLGAP1, CLEC7A, PRPF40A, CD4, PCNA, EDNRA, UIMC1, CAV1, DDB1, SMN2, LAMA2, PIK3R3, WAS, RBPMS, BCL2L1, CUL1, GABARAPL1, SOD2, DLG4, ATP1A1, NR3C2, PPP2R5C, FBXO6, CYBRD1, SPI1, C3, STAT5A, ALOX5, LBP, TINF2, HIF1A, NRAS, PTPRR, EED, SMN1
Column: mmc4.xlsx-PPI_Adipose_subcutaneous-Nodes
Caption: Multimedia component 4

Genes (967): MAFF, ACTN4, IQGAP2, MMP9, SEBOX, CD163, RAF1, AGTR1, TFAP2C, HSPA1B, HCLS1, SIX3, SLC4A1, FOXP1, PIK3R5, PPARG, CALM3, AZGP1, PPP3CC, SPI1, SMN2, ARHGAP9, TMPO, VEGFC, PCDH10, ITCH, PIK3AP1, FBXO6, MDM2, TXN, PSEN2, ITGB2, TRIM21, SEC22A, DOK1, GP6, SERPING1, MED29, CDC27, PSMB5, SH2D1A, ERBB4, SOS1, CD81, RAD21, ECT2, PYHIN1, TYROBP, IER3, APOE, DESI1, CD33, ARFGAP3, RGS2, PPARD, SERPINB3, GJA1, BARD1, TIMP3, STAT2, PLK1, STAT1, HIPK1, C1QB, LRRK2, NXF1, FCGR3B, FCGR2A, GRIN2A, DHX58, GRAP2, IL1R1, PPP1R12A, LIFR, MED28, OLR1, RNF32, PKP2, RXRA, CCL2, PRKCD, MAP3K7, ADRB2, MERTK, FLNA, GAS7, ATP1A1, RGS20, ESR1, GJB2, CSTA, HSPA5, CREBBP, PSPH, PFKFB2, RIPK4, GAB1, CAMK2D, FCHSD2, TNF, ATF5, PLCG1, PTPN11, JAK2, TNIP1, CDK7, RPA2, MTA1, SKIL, CUL4A, SH2B3, GRIA2, PIK3R3, CARD8, DOCK6, VCAM1, HLA-DQA2, COPS5, SYK, SELPLG, NFE2L2, PIK3CG, ZDHHC17, TSG101, PPP1CA, IRAK2, INPPL1, MYD88, PRKCQ, MYOC, TLE1, TGM2, PLEK, YY1, PRMT7, SPN, FSTL1, NTNG2, C1QA, ASAH1, COMMD8, KDM1A, ARPC2, TRAF3, GLRX, TCF4, PLCB2, RAP1GAP, SPRY2, ABCC3, SLC3A2, PCNA, CUL3, CXCL2, RB1, GART, CD82, MAP1LC3B, BRD4, HCK, WDCP, RALGDS, EPS8, NPR1, CSTB, FGF7, SP1, GTPBP4, HLA-DQA1, UPF1, S100A9, CDK9, SELP, HUWE1, IL32, NDUFS2, C5AR1, IKBKB, FMNL1, SQSTM1, ITGAM, VCAN, UBQLN4, PLAU, KCNMA1, TEK, IL20RA, YWHAB, MCL1, UFD1, C11orf58, RBPMS, CST5, SESN3, AR, PLEKHG5, PPM1B, PTPRR, NR1H2, HLA-DMB, PRKAB1, ITK, DOCK7, S100A8, ARF6, HMOX1, KHDRBS1, CFD, OAT, RBBP4, TUBA1B, H4C6, PTPN6, PSMB1, SFRP4, FASN, STAT5A, NUMBL, DYNLL1, SGTA, TF, SLC7A7, NDC80, AASS, NCF2, SSRP1, NEDD4, ITGAV, GSTM4, BCLAF1, WIF1, HLA-C, NLRC4, CD40LG, GNAI2, FYN, CDK5, H2AX, HIPK3, LAMA2, PAG1, RACK1, PRKAG2, TERF2IP, IL6ST, FCGR3A, GADD45B, KLK13, FZD6, ICAM1, H4C3, CD2, IGF2, RECK, CDC37, MYO5A, ADAMTSL4, PFN2, UBE2E1, HDAC4, KAT2B, HSP90AB1, CASP1, GCKR, AP2A1, FUS, PPP2R1A, RBBP6, PDE4DIP, LILRB3, PAK4, STRAP, PSTPIP1, CDK19, DOCK8, ISG15, MVD, DLK1, NFKBIA, GABARAPL1, CEBPA, HLA-DPB1, ARPC3, IFIT5, ENO1, COIL, EED, PDGFB, CD68, PAXIP1, TANK, UBE2Q2, MDFI, SMAD3, HSP90B1, H4C5, GNB3, HADH, PTPN1, AGPAT5, NF2, UBE2D3, KDR, IRAK3, VIM, CXCR4, BTRC, SIRT7, RGS1, PPP2CB, ANGPT2, XRN1, CSF1, PPP1R14A, H4C2, RPS4X, RPL30, IL2RG, ARRDC3, TNC, H4C14, DLST, LYAR, RNF144B, IGF1, EXOC4, ABHD17A, DLGAP1, PRKCE, PTPN3, ASB8, MAPK10, MAPK7, DBN1, PRDM1, SPTAN1, CASP9, HHIPL2, SNW1, ELAVL1, PYGM, LMTK2, USP15, DBI, BRCA1, SHMT2, AOX1, PHYKPL, IL7R, MAPK3, PAAF1, MRPL58, HIF1A, ARRB2, SRGN, IGF2BP1, GLA, CTNNB1, SDCBP2, NKRF, GTF2B, SHC1, BCAT1, JUN, LHCGR, PROS1, DLG4, MAPK1, UBE2L6, WFIKKN2, CD3E, UBASH3B, ANXA7, ITPK1, EPHX1, TUBB, PIAS1, BTK, HNF4A, RPS6KA1, ETS2, RARS1, GRB14, IL1RN, GSDMB, NOTCH1, LTF, CSF2RB, EWSR1, SYCE1, UCHL5, H4C8, UBE2D1, HBB, FCGR2B, SOCS3, UPF2, STAU1, EP300, BIRC3, XRCC6, FASLG, CASK, GCDH, CD36, ETS1, MYO7A, ACTN2, VDR, F13A1, MED8, IDO1, CUL7, SHBG, FIS1, CFB, RPS23, ASB14, SDCBP, NFKB1, RUNDC3B, ERBB2, TLR7, PRDX4, SFRP2, GNA13, KPNA5, CCR7, KRT38, HLA-DRB1, PRMT5, PPIA, CDK2, EBI3, CDKN1B, LRPPRC, YAP1, TRIP6, CDK1, ORM1, MELTF, MAP3K1, LILRB1, PCSK5, NUCLEOLIN, AQP1, NCK1, RANBP9, VEGFA, GSN, SLMAP, RPS6, CFLAR, HADHA, ALB, ASB18, CDO1, PIP, H4C12, GLP1R, PFKFB3, SPP1, BAG6, KRT31, CD2AP, CD14, CMTM5, GCK, HEYL, FBXW4, KDM5B, PPP1R16A, RPL22, EIF4B, PI4K2A, CFL1, GRIA1, MASP1, TGIF1, MAPK6, H4C13, SELL, FGFR3, SOCS1, CTNNA3, SETDB1, CYBRD1, KRT40, TGFBR2, WNT11, PYGO2, PRAM1, DAXX, PPARGC1A, NOS2, KCNJ2, NSD2, RELA, PTPRC, CD4, PRKAA2, CTNND1, SNCA, MSN, JUP, LGALS1, FGR, FCGR1A, ALOX5, ITGAL, SLC35F6, CHRNA7, MAPK8IP1, NCKAP1, IQCB1, TRIM9, TGFB1I1, USP4, C1S, COPS6, TNK2, EVI5L, PLTP, IGFBP2, TJP1, MAST1, CCR5, TNFSF10, TYRO3, NTAQ1, TRAT1, TFRC, SACS, IL18BP, NDRG1, HAVCR2, LGALS3BP, RPS12, TP53, CALM2, TRIM23, NDUFA7, RPS19, RNF11, GRB2, PRMT6, ELOVL2, PIK3CD, SFPQ, PSMC2, LNX1, MEOX2, UBQLN1, PTAFR, HGS, CXCL1, CPT1A, ABL2, ATF6, ARRB1, UBA3, CD5, NAMPT, VAV1, PRKACG, ID4, PDE4B, TTR, IL2RB, LAMTOR5, APOB, RPS3, CAMK2B, PPP2R5C, B3GAT1, LRP1, PSMA3, PTP4A3, BATF3, WDR1, CD84, ZBTB1, HLA-DRA, CHUK, ACTR2, MCC, RAC2, ARPC1B, LGALS9, GK, SNAP29, HPS6, TERF1, APP, NGFR, YWHAE, XRN2, TLE2, RHOA, GADD45A, RRAS, TNFRSF1B, PLA2G2A, SLC1A2, EIF2AK2, TRPV4, RPL23, ZMYM2, ZBTB16, EIF4A2, CRYL1, ACTB, FN1, SIAH2, CALM1, DUSP4, HLA-DRB5, ANXA1, SRC, MME, RNF2, F2, CUL1, SMAD2, CTSB, PRKCB, NFKBIE, IL10, SASH1, CTLA4, CRP, SMN1, VCP, RAB27A, AKAP13, SELE, CSF2RA, PDGFA, SNRPD1, ATG4B, POLR2E, HSPA8, MOB1A, LYZ, DAPP1, ALK, H4C15, PIK3CA, KRTAP5-9, PSMA7, XRCC5, RPL7L1, SERPINE1, CASP8, C5, ADRA1B, CD28, WAS, TINF2, DUSP16, EDN1, CD209, MAML1, HSPA4, EHD1, ALDH18A1, UBE2B, MCM7, SOX2, SULF1, NFATC1, BCL2, ERLIN1, FLT4, VPS35, UBE2I, GSTM3, EPS8L1, IRS1, H4C1, NCOA6, NHERF2, SREBF2, LAT, PARP1, NONO, MSR1, ALDOA, CD247, SLC16A4, NPM1, DCN, ITGA4, A2M, RORB, CCL13, USP13, HSP90AA1, CTTN, RAB3A, EEF1A1, LOC102724197, PVR, HDAC1, UBE2W, BAG3, SART3, DTX1, PRKN, TRIM28, MED6, STAT3, PNP, CD74, NR2C2AP, EGR2, LAMC1, POT1, NR4A1, CAPN1, NPC2, NKX3-1, CCNB1, FSD2, NRF1, H4C4, EDNRA, SDC2, PAN2, IL2RA, EIF3I, TRAF2, HSPA1A, LCK, INSIG1, CFH, HLA-DMA, WNT4, PABPC1, PTGDS, NUDT21, DDB1, BCAR1, CEBPB, ATF4, PCSK9, IRF8, RAC1, FUCA1, SERPINB8, CDK11B, CREM, MAP3K5, KRT5, CSNK2B, NCF4, CYTH1, PLG, YWHAZ, REL, RBL2, LIN28A, PTGIS, CACNA1A, AGPAT1, YES1, H4C9, LMNA, C1QC, MAP1LC3A, IL16, RPL11, H4C11, YWHAQ, NLRP3, ARPC4, DHCR7, CD86, DOK2, ZC3H12A, RPS16, GSK3B, GRK2, DAAM1, CRKL, STAP2, VPS28, GOPC, FBXL12, CDC42, AXL, CEP57L1, PDK4, PPP1CC, PTGS1, IBTK, MYB, CCDC8, IGFBP5, ALOX5AP, GNA15, RPP14, BRAP, EGR1, DICER1, SPHK1, SH3KBP1, CRK, EPHA2, MLPH, DTX3L, SERPINA1, ARHGAP36, MOV10, P4HB, CAV1, TKT, CANX, PIK3CB, MTUS2, USP6NL, NTF3, VHL, FABP3, PIK3R1, BIRC2, BCL10, COL17A1, PPT1, HCFC1, GNMT, NCOA3, CSNK2A2, SMARCA4, AP2S1, LILRB2, SLC2A4, GADD45G, JAK1, RGS12, SIRPB1, CDKN1A, PRDX2, CX3CL1, PLAUR, HEXIM1, KIF1B, PELI1, BNIP3L, MAF, HDAC2, ERLIN2, NOS3, SEC61A1, CEP44, NCOR1, HIVEP1, HNRNPK, COMT, YWHAG, IL6, GPD1, SCTR, ITSN1, MEOX1, SQLE, ITGA2, CD3G, YBX1, NDN, STK4, PRKAB2, SOD2, IQGAP1, CASP7, DOCK2, CSF3R, GSTK1, STAMBPL1, FURIN, GPX2, LRRC4, PER1, RIMKLB, PTPN22, MED31, RET, HBA1, ICOS, POLR3E, CSNK1G2, EXOSC10, PRPF40A, ACP5, GAA, ATF2, MALL, IL1B, PAK5, BPGM, CSNK1D, NDEL1, RPL4, TUBA1A, TRIM54, NUP50, HSD17B11, SLC16A3, AGTRAP, CDK11A, CD58, FARSA, GPC3, BBC3, CTSL, GPX1, TLR2, LRRC23, RAD23A, CDC5L, EGFR, HLA-E, MMP2, RCHY1, TWIST1, TNFRSF1A, PTPRJ, PDHB, VEGFD, ARRDC4, MYC, RIPK2, NGF, CBL, GP2, HLA-B, LYN, CXCL8, INPP5D, NOTCH4, EEF1D, TRAF6, HMGCR, APOA1, NR3C2, KPNA2, MEX3C, AMOT, MET, C3, ERBB3, HMGA1, CD48, LBP, CLEC7A, RAP1B, UBC, H4C16, RBPJ, ATP4A, NCF1, FAF2, CDC73, PML, TRAF1, CASP3, SIRT1
Column: mmc4.xlsx-PPI_Adipose_visceral-Nodes
Caption: Multimedia component 4

Genes (954): P4HA3, LRRK2, ID4, HSPA5, H2AX, ABCD1, MAPK3, RAF1, GADD45A, TNIP1, IL18BP, MAVS, YAP1, EP300, KDM5B, P4HB, PEX14, ASB18, CSNK1G2, MYO7A, BCAT2, MAP1LC3B, SMARCA4, PCDH10, AZGP1, RGS1, HDAC2, EWSR1, NTF3, SLMAP, PSEN1, YWHAB, GRIA2, CREBBP, NR2C2AP, NCK1, CDKN1B, ARHGAP24, HLA-C, PHF6, FASN, PRKCE, BTRC, PIK3CG, PTPN1, IGFBP2, UFD1, HRAS, PPARD, BCL2, MED6, FURIN, PIN1, SERPINA1, MED29, IGF1, NRF1, NOTCH1, PSMC2, MYD88, CTNND1, TSGA10, CD3G, SELP, CAV1, H4C1, NTAQ1, NDUFS2, ARRDC3, TRIM21, ARPC4, CTLA4, MSN, HLA-E, KDR, CD14, PPCDC, CTSL, IL32, SEC61A1, IQCB1, PKP2, ETNK2, HDAC1, ERBB2, PRAM1, ADRA1B, MLPH, IL2RG, DLG4, FBXW4, CHD9, NXF1, LIFR, H4C11, MAP3K1, CHUK, MASP1, DAAM1, PPP2CA, CFD, RGS20, MTUS2, PDE4DIP, CASP1, SULF1, SPTAN1, USP21, SHMT2, MED31, LYN, CCR5, PAN2, CD80, ESR2, RPA3, NLRC4, SACS, KRTAP5-9, KAT5, MEX3C, AHSP, VPS35, ASB14, SH2B3, SLC16A3, TSC22D1, CD40LG, NKX3-1, CEBPA, SRC, TUBA3C, AKR1C1, SYCE1, RNF2, H4C5, MMP9, KCNMA1, NCOR2, MALL, RGS2, ASB8, PCNA, DHCR7, DHX58, LILRB2, RBPJ, A2M, DBI, ITSN2, HLA-DRB5, GRIA1, CD36, ARRB2, GPX2, HUWE1, HEXIM1, POT1, PTPRR, CD2, UBA3, ITGAL, ATF6, FSTL1, MYO5A, RUSC2, WNT2, IL1B, DAPP1, UBE2B, CHRNA7, PPP1CA, GSK3B, RPP14, STYXL1, TNFSF10, ASCC2, MAPK7, TERF2, PRKACG, HSP90B1, ACTN2, FGF7, ADAMTSL4, CYTIP, CDC5L, HLA-DPB1, S100A9, MCM7, PRKAG1, VEGFD, ITGAM, COPS6, NHSL3, GNA13, FCGR2A, C1S, UBASH3B, FLNA, BRCA1, ACTN3, TLR7, MMP2, RNF32, JUP, SKP2, DYNC2LI1, HLA-DRB1, EGR1, TINF2, CD4, IL1A, NAP1L1, TRAF6, IER3, CTNNA3, PRKAA2, METAP2, GSTM4, LIPE, TKT, SDC2, PVR, BRF2, S100A8, PTPN6, IL7R, PLAU, MOV10, SLC1A2, ERBB4, TP63, ITGB7, CARD8, TJP1, TGM2, AXL, SOCS1, ACP5, KDM1A, CUL7, PTPN22, TRPV4, CFB, PPP1R16A, SPP1, CYP26B1, SASH1, RIMKLB, ANXA7, ITK, STRAP, STARD9, GRB14, CDK11B, PTGS1, MSR1, SERPING1, VPS28, GSTM3, PFKFB3, GRK2, IFIT5, IGFBP5, TANK, CAMK2D, NCF4, APP, CPT1A, NSFL1C, CREB3, GCDH, GAS7, NLRP1, AGO2, HIF1A, PPP2R5C, BARD1, ITCH, NCOR1, DTX1, ABCC3, HLA-DMB, PAG1, PSMB5, HSP90AA1, PPARG, TUBA3D, PTPN11, DCPS, STK4, MAML1, AGTRAP, ASAH1, ACTN4, RAB27A, YWHAG, PLAUR, PYGM, CALM3, PPP3CC, ATF5, MYC, CYBRD1, CFH, NDEL1, HLA-DQA2, SHBG, TYROBP, VCP, NR3C1, ICAM1, MME, NR4A1, SMAD2, STAT2, POU4F1, ALAS2, SEBOX, VAV1, PIK3R3, ITGB1, EDN1, PER1, MED8, WAS, MAF, CCL19, NEDD4, BCAR1, SQSTM1, SDCBP2, HGS, BNIP3L, GPX1, CDC42, SYK, HSPA1A, NDN, ZMYM2, PHYKPL, MAPK1, RPA2, NCF2, OAT, AMPD3, CSNK1D, SERPINB8, LYAR, RPL4, H4C9, SFRP1, CD37, UBC, TRAT1, NF2, AMOT, ARPC3, RELA, H4C12, LAMC1, EGFR, RFTN1, NFKBIA, RUNDC3B, HLA-DRA, USF2, HDAC4, MAP2K7, SRGN, ITGB2, SERPINE1, ACTB, VIM, RET, IRAK3, NOS2, ELAVL1, LCK, EHD1, FZD6, NTNG2, FBXL12, CALM1, MEOX1, CTH, NCDN, GK, HADH, FLII, CXCL2, FASLG, YWHAE, LBP, RIPK2, APPBP2, PABPC1, CALM2, RALGDS, TNPO2, PNP, CSTA, SP1, CD22, CDC27, GSN, APOA1, USP15, PTP4A3, G0S2, PSMA3, H4C14, RAD21, NPM1, ATF4, PRDX4, ELAC2, FN1, POR, BTK, LRP1, NGFR, SOS1, PRPF8, APOE, FYN, HIVEP1, BIRC7, GNMT, ARHGAP9, LAMA2, PDGFA, BBC3, FUCA1, IL2RA, COPS5, KIF1B, UPF1, SIRT7, CRYL1, BAG3, RPS6, TUBA1A, PSMB1, GNB3, ALDH18A1, MCL1, BCAT1, HEYL, H4C8, ABHD17A, HNF4A, SGK1, IRS1, TRAF3, RPL22, TP53, ZBTB16, PDE4B, TRIM9, EEF2, KRT31, DNM2, PLEKHG5, C11orf58, PPM1B, PTPN3, CYB5A, PACS2, FZD7, VDR, CASP3, FCGR3B, DOK1, CXCL8, PLA2G2A, RAP1B, HCLS1, SH2D1A, BAX, KPNA5, H4C13, UBE2W, RIPK4, TARS1, RPS28, FOXP1, ECSIT, SNCA, ARRDC4, IL10, BAK1, EBI3, YES1, MED28, TYRO3, GAA, TIMP3, C1QA, SLC2A4, PROS1, SLC4A1, AURKA, MAP3K5, FGR, JAK1, LILRB3, ECT2, PIK3R5, PPP1R14A, NFKB1, HSPA8, MYOC, SOD2, EPN1, MAPK8, NHERF2, PAK2, C5, UPF2, PIK3R1, GRB2, ACTR2, SMN1, SFRP4, CTNNB1, RPS6KA1, UBQLN4, EIF4A2, STAT1, POLR2A, LAT, SOCS3, TWIST1, CSF2RB, YWHAZ, SIAH2, EIF4B, CCNF, HDAC6, SLC1A5, FUS, DYNLL1, UBQLN1, IL1RN, PRMT6, PSTPIP1, SNW1, TRIP6, RNF144B, PTPRJ, DAXX, SERPINB3, PELI1, STAT3, NFATC1, DOK2, USP50, CD3E, SLAMF7, MAFF, PDHB, AP2S1, BIRC3, SGTA, IL16, CD5, SMN2, STAP2, BCL2L1, RANBP2, GART, RAC2, BECN1, MCC, IL20RA, ALOX5, HBA1, CYP2E1, MAP3K10, FIS1, CACNA1A, CSTB, VHL, PCSK5, TRAF2, RCHY1, CD28, UBE2L6, STAU1, SART3, ATP4A, ITGAV, H4C4, TNFRSF1B, HCK, PRDM1, GTPBP4, FSD2, H4C3, SPI1, MYOZ1, CD2AP, CD82, NUCLEOLIN, CDO1, CCL13, ORM1, HMOX1, GCKR, DBN1, CGA, CLN3, GABARAPL2, UBE2E1, FGFR3, AQP1, NAMPT, GNAQ, LILRB1, TNC, RNF20, CD48, ATG4B, PIP, TCF4, GSTK1, CD247, CDK11A, PSEN2, DDB1, CTSB, DDX24, CMTM5, TREM1, GSDMB, TNFRSF1A, RRAS, GNA15, TAGLN, CSF2RA, CXCR4, HYAL1, PLCB2, PPP2R1A, RPS23, XRN1, CUL3, GPC3, BMF, PRKN, ARRB1, MPDZ, SHC1, IL5, RAC1, GKAP1, DESI1, MCTS1, TFAP2C, NPC2, ARFGAP3, PLTP, PTAFR, ZFYVE16, TTR, CCR7, RBBP6, RORB, UCHL5, EXOSC10, AR, CEBPB, KRT5, HSPA1B, CFLAR, CASP9, MRPL58, CDK7, YWHAQ, INSIG1, SOX2, PDGFRB, HLA-DQA1, MVD, EFNA5, IRF8, DICER1, TRIM23, H4C15, ATF2, TRIM28, DOCK2, GCK, FCGR1A, PYGO2, CDKN1A, CCDC8, EXOC4, STAMBPL1, LYZ, PRKAB1, PIK3AP1, WDR1, TERF1, ENO1, SFRP2, CDC40, PRDX2, TLE1, EIF2AK2, BIRC2, BCLAF1, CRP, RPL23, CKS1B, GLA, ROBO2, LOC102724197, INPPL1, H4C16, MAPK6, PAXIP1, MYB, FBXO7, NKRF, CUL4A, TEK, GAPDH, TGFB1I1, ESR1, ARPC1B, SMAD3, AKAP13, SEC22A, GRAP2, HRH3, HLA-DMA, LMTK2, RGS12, PAK4, CDK9, PLCG2, CST5, TSG101, IBTK, TXN, PTGIS, CALR, ATP6V0D2, DTX3L, UBE2D1, DBH, YY1, VEGFC, PLG, EPHA3, SKIL, F13A1, AGTR1, SIRT1, PPP1CC, CDC37, PPARGC1A, FARSA, TERF2IP, PSPH, SFPQ, KLK13, SPN, NUDT21, UBE2S, LHCGR, FCGR2B, GADD45B, ITGA4, TLR2, VKORC1, WNT11, TRIP13, CD7, PRKAB2, VCAN, HLA-B, MAP1B, DLK1, BRD4, NGF, LRPPRC, EEF1A1, DLST, PRMT7, NFKBIE, ABCA5, EPHA7, H4C6, GP6, NCOA6, CASP7, HSP90AB1, CLEC7A, ITGA2, GP2, PTPRC, ASNS, SETDB1, MAGEA1, TGFBR2, CSF3R, SELE, CXCL1, BANP, MERTK, SMAD4, CD74, RBL2, UBE4B, ENDOG, F2, B3GAT1, IL2RB, NCKAP1, NPR1, PGRMC1, SLC35F6, TNF, ADRB2, AURKB, FZR1, FCGR3A, VEGFA, ALB, NOS3, ABL2, PLCG1, PRKCB, RPS4X, MAPK10, IFIT3, GIGYF2, CDC42BPB, USP4, IQGAP1, PCSK9, SOX30, LTF, POLR3E, LAMTOR5, SIRPB1, NPPB, TFRC, BAG6, HAX1, HIPK1, SELL, ANAPC5, SIRT2, DCAF7, MAGEA11, AASS, CANX, RBPMS, PLK1, PIK3CD, PRKAG2, MET, IRAK2, RRM2, RAP1GAP, REL, CDK2, DUSP16, H4C2, PML, EDNRA, RXRA, CRKL, UBE2D3, SH3GL2, GANAB, FABP3, TGIF1, GLRX, TF, CD68, GRIN2A, DRD1, GADD45G, EXOC6, GNAI2, RANBP9, LYPLA1, DLGAP1, EIF3I, LGALS3BP, NR3C2, KMT2A, PIK3CB, GLP1R, LGR4, BCL10, MAP1LC3A, XRN2, PDK4, NCF1, PIK3CA, ETS1, GJB2, CBL, KPNA2, RACK1, ZC3H12A, UBE2V1, PPP1R12A, HBB, EPS8L1, APOB, PLEK, CD84, CD209, IL6R, FBXO6, IQGAP2, COL17A1, C3, DUSP4, GJA1, CD58, KRT40, JUN, ZBTB1, NCOA3, IGF2BP1, IL6ST, RPS12, COMT, PLIN1, HAVCR2, MDM2, PKM, ARHGAP36, ISG15, EPHX1, CUL1, CREM, PFN2, C5AR1, IL1R1, SPHK1, CCL2, GKN1, CDC73, TRAF1, CSNK2A2
Column: mmc4.xlsx-PPI_Liver-Nodes
Caption: Multimedia component 4

Paper: PMC10201598 (part 1 of 3)
